Paper: PMC7958140
Gene lists read by software from the paper's tables and supplementary files (Rummagene). Names were converted to human gene symbols, whatever the organism studied; row order is not kept.

Column: 13073_2021_859_MOESM15_ESM.xlsx-Two_fold-Down_two_fold_at_24_hours
Caption: also collected data on the host cell counterparts which are summarised in Additional file **15**  Additional file 15: Table S12. Integrated transcriptomics and proteomics table, A549 cells. Integrated list of transcriptomic, proteomic and phosphoproteomic changes over time in A549 cells
Genes (5): ALB, DLG2, KRT16, KRT17, ZC3H10

Column: 13073_2021_859_MOESM15_ESM.xlsx-Two_fold-Down_2_fold_at_48_hours_Ribosome_biogenesis_and_DNA_packaging
Genes (65): AHCTF1, ALB, ANKRD39, ARF1, BRPF1, CDC6, CEBPZ, CHAF1A, DCD, DNAAF2, EMG1, FLT3, H2AC20, H2AC21, H2AX, H2AZ1, H2BC13, H2BC21, H2BC26, H3-3A, H3-7, H4C3, HEATR1, HSPH1, IFRD1, KRT16, KRT18, KRT72, KRT8, KRT80, MAK16, MBD1, MKI67, MYBBP1A, NOC2L, NOC3L, NOP14, NOP56, NSA2, ODC1, PABPC4, PBK, PDCD11, PHIP, PPP1R16A, QARS1, RABEPK, RIF1, RPF1, RPS3, RRP12, RRP7A, SKA1, SLC39A14, SUN1, TNFRSF12A, TOP2A, TRIML2, UBXN2A, UHRF1, URB2, UTP20, VIM, WNK4, ZC3H10

Column: 13073_2021_859_MOESM15_ESM.xlsx-Two_fold-Up_two_fold_at_48_hours
Genes (29): ABHD4, ACTN1, AKR1B15, APOH, ATP5F1B, CARHSP1, CCDC117, CCDC9B, CDKN1A, CEACAM1, CRELD2, CYB5B, CYP4F2, DLG2, DNAJC12, FOXA1, HYOU1, IGFBP1, MUC13, MYO5B, PICALM, RAB37, RTN2, SEPTIN9, SERPINI1, SLC23A1, TM4SF20, UBB, VHL

Column: 13073_2021_859_MOESM15_ESM.xlsx-Two_fold-Down_2_fold_at_72_hours_Cell_cycle_control_and_ribosome_biogenesis
Genes (193): ACSL5, AEBP2, AHCTF1, ALB, ANKRD39, ANLN, APOC3, ARF1, ATAD2, ATXN2, AURKA, AURKB, BIRC5, BRPF1, BUB1B, C19orf47, CA8, CASP2, CCN1, CCNA2, CCNB1, CCNB2, CDC25B, CDC25C, CDC45, CDC6, CDCA2, CDCA3, CDCA5, CDK1, CDK6, CEBPZ, CENPH, CEP55, CHAF1A, CHCHD2, CHEK1, CIP2A, CKS1B, CKS2, CPAP, DDX5, DHFR, DHX30, DLG2, DLGAP5, DNAAF2, DNMT1, DTL, ECT2, EMG1, FANCA, FANCD2, FIGNL1, FIRRM, FLT3, GINS1, GMNN, GNL2, GNL3L, GTPBP4, H2AC20, H2AC21, H2BC13, H2BC21, H2BC26, H3-3A, H3-7, H4C3, HEATR1, HELLS, HGH1, HMMR, HMOX1, HSPH1, IFRD1, INCENP, JAG1, KIF11, KIF20A, KIF20B, KIF22, KIF23, KIF2C, KIF4A, KIFC1, KNSTRN, KPNA2, KRT80, LOXL2, LRP8, MAD2L1, MASTL, MAZ, MCM9, MCMBP, MIS18A, MKI67, MKLN1, MMADHC, MND1, MTHFD2, MYBBP1A, NDC80, NEK6, NME1, NOC2L, NOC3L, NOP14, NSA2, NUP188, OAS1, ODC1, OGFOD1, PABPC1, PABPC4, PBK, PEG10, PHIP, PINX1, PLEC, PLK1, POLA1, POLA2, POLR1E, POLR1G, PRC1, PRELID3B, PRIM1, PRIM2, PRPH, PSMC3IP, PTAR1, PYROXD1, QARS1, RAD18, RAD51, RAD51C, RAD54B, RBL1, RIF1, RPF1, RPGRIP1L, RPL22L1, RPS3, RRM2, RRP12, RTL8C, SACK1D, SASS6, SFT2D2, SHCBP1, SKA1, SKA3, SLBP, SLC39A14, SLC4A2, SLC5A3, SMC4, SPAG5, SPC25, SQSTM1, STAT3, SUN1, TACC3, TIMELESS, TIMM17A, TIPIN, TJP1, TK1, TNFRSF12A, TOP2A, TPX2, TRIM28, TRIML2, TTK, TYMS, UBE2S, UBE2T, UBXN2A, UCK2, UHRF1, URB2, USP1, UTP20, UTP4, VAV3, VIM, WDR74, WNK4, ZC3H10, ZNF606, ZWINT

Column: 13073_2021_859_MOESM15_ESM.xlsx-Two_fold-Up_2_fold_at_72_hours_Exocytosis
Genes (158): A1CF, ABCC3, ACSF2, ACTB, ACTG1, ACTN1, ACY1, AKR1B15, ALDH4A1, ALDH6A1, ANK3, ANKS4B, ANPEP, ANXA13, ANXA4, APOH, ARRB1, ASAH1, ASL, ATP5F1B, BCAM, BDH2, BST1, C19orf53, CARHSP1, CAST, CCDC117, CD99, CDA, CDH1, CDH17, CDKN1B, CEACAM1, CP, CPD, CRB3, CRELD1, CRELD2, CTBS, CTSA, CTSB, CTSD, CTSF, CTSH, CTSS, CTSZ, CYB5B, CYBRD1, CYP4F2, DHRS1, DKK1, DNAJC12, DNASE2, DPP7, EML2, ERBB2, FBLN1, FCGBP, FCGRT, FDXR, FGG, FLOT2, FN1, FN3K, FOXA1, FUCA1, GAA, GALC, GGACT, GGT1, GLB1, GLRX, GLUL, GMDS, GNS, GPCPD1, GRN, GTF3C5, HEXA, HID1, HMGCL, HYOU1, IGFBP1, IQGAP2, ISOC2, ITGA1, ITIH1, KLC4, KRT13, LDHD, LGALS3BP, LGMN, LIN7A, LRP1, MACROD1, MAOA, MB, MCUB, MPI, MRC2, MTARC2, MUC13, MUC5B, NCALD, NDRG2, NHLRC3, NPC2, NT5E, OPLAH, P2RX4, PAPPA, PCYOX1L, PDZK1, PICALM, PLA2G4A, PLBD2, PLCD1, PLIN2, PLXNB1, PRODH2, PRXL2B, PTPRF, QPRT, RAB37, RDH10, REEP6, RNASET2, RTN2, SCPEP1, SDHAF4, SDK2, SELENBP1, SEPTIN9, SERPINI1, SH3BGRL, SHFL, SHROOM3, SIAE, SLC16A4, SLC23A1, SLC67A1, SMOC1, SORT1, STOM, SULT1A1, THSD4, TM4SF20, TNS1, TPP1, TRIAP1, TSPAN31, TUB, UBB, VCAN, VHL, VIL1, VTN, ZNF480

Column: 13073_2021_859_MOESM15_ESM.xlsx-Two_fold-Phospho_down_2_fold_at_24hpi_RNA_splicing
Genes (19): AKAP17A, AKAP8, AKAP8L, DEK, DOCK5, FOXA1, HNRNPU, HSP90AA1, HSP90AB1, HTATSF1, IGFBP1, NASP, NOP14, NSUN2, PRPF38A, SRRM2, ST13, TGOLN2, ZC3H4

Column: 13073_2021_859_MOESM15_ESM.xlsx-Two_fold-Phospho_down_2_fold_at_48hpi_RNA_processing
Genes (152): ABL1, ABLIM1, AHNAK, AHNAK2, AKAP12, AKAP13, ALDH3A1, AMBRA1, ANKS3, AP3D1, ARFGAP1, ASPH, BCLAF1, BLOC1S3, CALD1, CAMK2D, CARMIL1, CASC3, CAST, CCDC6, CCDC86, CCDC9B, CHMP3, CHMP7, CNOT12, COIL, CPSF7, CSNK1E, CTNNA2, CTR9, CYB5B, DDX10, DDX18, DDX24, DEK, DHX15, DOCK5, EFHD2, EGFR, EHHADH, EIF4B, ELAVL1, EPS8, ERBIN, FLNA, FOXA1, GOLGA4, GTF2F1, H1-2, H1-4, H1-5, HAUS6, HMGA1, HSP90AB1, HTATSF1, IFRD2, IGFBP1, INCENP, INTS1, JPT2, KANSL2, KIF13B, KMT2A, KRI1, LAMTOR1, LEO1, LLGL2, LMO7, LYAR, MACROH2A1, MAP1B, MAP4K4, MAPK1, MARCKS, MIA3, MORC2, MTUS1, MYBBP1A, MYO18A, NASP, NCAPD3, NCOA2, NDUFV3, NIFK, NOP2, NOPCHAP1, NPM1, NSUN2, NUCKS1, NUCLEOLIN, PAF1, PAICS, PAXBP1, PCM1, PDCL, PDLIM1, PDS5A, PHRF1, PPFIA1, PPP1R12A, PPP1R14A, PPP1R37, PPP4R2, PRCC, PRPF3, PUM3, RAD9A, RBM39, RBM6, RETREG3, RIF1, RNF213, RPL12, RPL14, RPLP2, RPS6, RREB1, RSL1D1, RTN2, SCAF1, SEC23IP, SHROOM3, SPAG9, SPEN, SPP1, SRC, SRRM2, SRSF6, STMN1, SYNM, TBC1D13, TBC1D4, TEP1, TERF2, TMPO, TNS3, TOM1, TOR1AIP1, TRIP12, TRMT1, UFD1, WDR55, WNK1, XRCC1, YPEL5, ZC3H11A, ZC3H13, ZNF638, ZNF768, ZNF800, ZRANB2, ZYX

Column: 13073_2021_859_MOESM15_ESM.xlsx-Two_fold-Phospho_up_2_fold_at_48hpi_Nucleic_acid_metabolism_and_RNA_processing
Genes (52): ATRX, BCL9L, CARHSP1, CLIP1, CTNND1, DDX47, DPYSL2, EIF3C, EIF5B, GCFC2, GIGYF1, GRSF1, ITPRID2, IWS1, JUP, MCM3, MCM6, MKI67, MSH6, MTFR1L, NAP1L4, NEK9, NHERF1, NOLC1, PDAP1, PELO, PGM1, PHACTR4, PPP1R16A, PRKDC, PTGES3, RAD50, RNPS1, RP9, S100A3, SAFB, SMC1A, SRSF2, SRSF4, SRSF5, SUB1, SYNPO, THRAP3, TOP2A, TSR3, UHRF1, VCP, WBP11, YBX1, YTHDC1, ZBTB7A, ZMYM3

Column: 13073_2021_859_MOESM15_ESM.xlsx-Two_fold-Phospho_down_2_fold_at_72hpi_Nucleic_acid_metabolism_and_RNA_processing
Genes (338): AAK1, ACLY, ACOX1, ADAR, ADD3, ADNP, AHCTF1, AHNAK, AHNAK2, AJUBA, AKAP1, AKAP12, AKAP13, AKT1S1, ALDH3A1, AMBRA1, ANP32B, AP3D1, APIP, ARPP19, ASPH, BABAM1, BAG3, BAZ1B, BCAM, BCL10, BCLAF1, BMS1, BOD1L1, CAD, CALD1, CAMK2D, CAMK2G, CAP1, CAP2, CARMIL1, CAST, CCDC6, CCDC86, CDC20, CDK16, CDKN1A, CDKN1B, CDR2L, CDYL, CENPF, CHAMP1, CHMP3, CHMP7, CIAPIN1, CLCC1, CLIP2, CNOT12, COIL, COPA, CPSF7, CSDE1, CTNNA2, CTR9, CUL4B, CUX1, DAP, DBR1, DDX10, DDX18, DDX21, DDX24, DENND1A, DENR, DHX15, DHX57, DICER1, DKC1, DLGAP4, DNM1L, DOCK5, DSG2, DSN1, EHBP1, EHHADH, EIF1AD, EIF2S2, EIF4B, EIF4EBP1, ELAVL1, EML4, EPB41L1, EPS8, ERBB2, ERBIN, ESF1, ESYT2, EXOC7, FIP1L1, FLNA, FLNB, FOXA1, FOXK2, GGCX, GIT1, GLYR1, GOLGA4, GTF2F1, GTF2I, GYS1, H1-10, H1-2, H1-4, H1-5, HABP4, HCFC1, HIRIP3, HMGA1, HMGCS1, HP1BP3, HSF1, HTATSF1, HUWE1, IBTK, IFRD2, IFT38, ILF3, INCENP, INTS1, IRS2, KANSL2, KAT7, KDM2A, KIF13B, KIF21A, KIF4A, KMT2A, KRI1, KRT8, LAMTOR1, LARP4B, LBR, LEO1, LIG1, LIG3, LIMA1, LIMCH1, LLGL2, LMNA, LMNB1, LMNB2, LMO7, LRRC41, LRRFIP1, LRWD1, LYAR, MACROH2A1, MAF1, MAGED2, MAP1B, MAP4, MAP4K4, MAP7D1, MAPK1, MARCKS, MARCKSL1, MEPCE, MIA3, MLPH, MORC2, MPHOSPH8, MTUS1, MYBBP1A, MYO18A, NBN, NCOA2, NCOR2, NDRG1, NDUFV3, NF2, NIFK, NIPBL, NMD3, NMT1, NOL8, NOM1, NONO, NOP2, NOP56, NOP58, NOPCHAP1, NPM1, NSFL1C, NSRP1, NSUN2, NT5C, NTHL1, NUCKS1, NUCLEOLIN, OCIAD1, OTUD4, PAF1, PAICS, PAPOLG, PAXX, PBRM1, PCM1, PDCL, PDS5A, PDS5B, PGAM1, PGRMC1, PHF3, PHKB, PHRF1, PLA2G4A, PNISR, PNN, POLR1G, POM121C, PPFIA1, PPHLN1, PPP1R12A, PPP1R12B, PPP1R14A, PPP1R37, PPP4R2, PRCC, PRP4K, PRPF3, PTGFRN, PTPN12, PUM3, PURB, PXN, RAB10, RAB11FIP1, RAD18, RAD9A, RAI1, RAPH1, RB1, RBBP8, RBL2, RBM10, RBM15, RBM15B, RBM39, REEP4, RETREG2, RETREG3, RFC1, RGPD4, RHBDF2, RIF1, RNF213, RPAP1, RPL12, RPL14, RPL4, RPLP0, RPLP2, RPP38, RPS6, RRAS, RRBP1, RREB1, RRM2, RRP1B, RSF1, RSL1D1, RTN2, SCAF1, SCAPER, SCLY, SCRN2, SEC23IP, SERBP1, SHANK2, SHROOM3, SLAIN2, SLC4A2, SLC4A7, SMARCAD1, SMARCC1, SMC6, SPAG9, SPECC1, SPEN, SQSTM1, SRC, SRFBP1, SRRM1, SRRM2, SRSF6, STMN1, SUPT6H, SYNE1, SYNM, TAF3, TARS1, TBC1D13, TBC1D5, TCP11L1, TERF2, TFDP1, TLN1, TMPO, TNS3, TOM1, TOR1AIP1, TP53BP1, TRIP12, UBAP2L, UBE2O, UBR4, UBTF, UCK2, UFD1, UGDH, UNG, WASHC2C, WDR26, WDR55, WDR62, WNK1, XRCC1, YTHDC2, ZC3H11A, ZC3H18, ZC3HC1, ZCCHC8, ZFHX3, ZFP91, ZFYVE19, ZMYND8, ZNF185, ZNF638, ZNF768, ZNF800, ZRANB2, ZSWIM8, ZYX

Column: 13073_2021_859_MOESM15_ESM.xlsx-Two_fold-Phospho_up_2_fold_at_72hpi_Nucleic_acid_metabolism
Genes (91): AEBP2, AFAP1, ANLN, ARHGEF10, ARMCX3, ATRX, BCL9L, BIN1, BRPF1, BZW1, CACTIN, CARHSP1, CHGB, CLIP1, CTNND1, DCAF6, DDX46, DPYSL2, DVL2, EIF3C, EIF4E, EIF4G1, EIF4G2, EIF5B, FANCD2, FGD6, GCFC2, GIGYF1, GINS2, GRSF1, GTF3C1, HDGFL2, HNRNPUL2, ITPRID2, IWS1, JUP, LUC7L2, MCM3, MCM6, MKI67, MRPS16, MSH6, MTFR1L, NEK9, NHERF1, NKAP, NOL10, NOLC1, PARP4, PDAP1, PDHA1, PEG10, PELO, PGM1, PHACTR4, PPP1R16A, PRKAB2, PRKCD, PRPF40A, PTGES3, RAD50, RNF20, RNPS1, RP9, RPL22L1, S100A3, SAFB, SKP1, SMC1A, SNRNP70, SPG21, SRSF2, SRSF4, SRSF5, SSRP1, SUB1, SYNPO, THRAP3, THUMPD1, TLE4, TOP2A, TPD52, TPD52L2, TRIML2, TSR3, UHRF1, VCL, WBP11, YBX3, YTHDC1, ZMYM3

Column: 13073_2021_859_MOESM16_ESM.xlsx-Two_fold-Down_two_fold_at_24_hours
Caption: cell counterparts which are summarised in Additional file 15: Table S12 and Additional file **16**  Additional file 16: Table S13. Integrated transcriptomics and proteomics table, MRC5 cells. Integrated list of transcriptomic, proteomic and phosphoproteomic changes over time in MRC5 cells
Genes (11): CCDC97, CEMIP, INMT, IRAK1, NKAP, PLAT, RBM4B, TADA1, TIA1, TNFRSF11B, VCAM1

Column: 13073_2021_859_MOESM16_ESM.xlsx-Two_fold-Up_two_fold_at_24_hours_ER_stress
Genes (7): ARHGAP39, DNAJB9, HERPUD1, IFRD1, KRT14, SLC2A13, ZNF415

Column: 13073_2021_859_MOESM16_ESM.xlsx-Two_fold-Down_two_fold_at_48_hours
Genes (14): BMPER, CNBP, HBA2, IRAK1, JUN, LIG1, MCEE, NKAP, RBM4B, RNASEH2B, SLC29A1, TADA1, TIA1, ZMYM2

Column: 13073_2021_859_MOESM16_ESM.xlsx-Two_fold-Up_two_fold_at_48_hours_ER_stress_resopnse_unfolded_protein_response
Genes (18): ARPIN-AP3S2, CCT6B, DCLK1, DNAJB9, FICD, HERPUD1, HSPA5, HSPA6, HYOU1, IFIT2, IFRD1, MAP2K3, PDIA4, PIR, PLCH1, SLC2A13, SLC5A3, ZNF415

Column: 13073_2021_859_MOESM16_ESM.xlsx-Two_fold-Down_2_fold_at_72_hours_Cell_cycle_control_and_ribosome_biogenesis
Genes (14): BMPER, CCDC97, CNBP, COL1A1, HBA2, IRAK1, LIG1, MCEE, MYO5B, NUF2, RNASEH2B, RTL8C, SLC29A1, TIA1

Column: 13073_2021_859_MOESM16_ESM.xlsx-Two_fold-Up_2_fold_at_72_hours_Unfolded_protein_response_and_ER_stress
Genes (21): ARPIN-AP3S2, CCL2, CCT6B, DCLK1, DHDDS, DNAJB9, FICD, HERPUD1, HSP90B1, HSPA5, HSPA6, HYOU1, IFIT2, MCAT, PDIA4, PLCH1, PLIN2, SLC2A13, VCAM1, ZNF415, ZNF714

Column: 13073_2021_859_MOESM16_ESM.xlsx-Two_fold-Phospho_down_2_fold_at_24hpi
Genes (13): EIF5B, GEMIN5, HP1BP3, HSP90AA1, HSP90AB1, HSPA5, MAP1B, MGLL, NUCLEOLIN, PALLD, SLC2A13, ST13, TRAPPC12

Column: 13073_2021_859_MOESM16_ESM.xlsx-Two_fold-Phospho_up_2_fold_at_24hpi
Genes (11): DPYSL2, H1-10, LMNA, METTL16, NKAP, OSBP, ROCK1, SRRM2, TBC1D4, TBX3, ZYX

Column: 13073_2021_859_MOESM16_ESM.xlsx-Two_fold-Phospho_down_2_fold_at_48hpi
Genes (11): ATP2B1, CLIP1, EIF3C, EIF5B, GEMIN5, HSPA5, MAP1B, OTUD7B, SLC2A13, ST13, TRAPPC12

Column: 13073_2021_859_MOESM16_ESM.xlsx-Two_fold-Phospho_up_2_fold_at_48hpi
Genes (11): C9orf78, COPA, LIG1, LMNA, LMO7, METTL16, NKAP, PDIA6, SQSTM1, TCEAL3, TOR1AIP1

Column: 13073_2021_859_MOESM16_ESM.xlsx-Two_fold-Phospho_down_2_fold_at_72hpi
Genes (8): CLIP1, HSPA5, OTUD7B, SLC2A13, SLC4A4, THOC1, TNRC6B, ZC3H13

Column: 13073_2021_859_MOESM16_ESM.xlsx-Two_fold-Phospho_up_2_fold_at_72hpi
Genes (21): C9orf78, COPA, H2AX, HNRNPLL, HSP90B1, LMNA, MACF1, METTL16, NES, NKTR, PDIA6, PPP1R12A, RTN4, SQSTM1, SRRM2, SYNPO, TANC2, TCEAL3, TOM1, TOR1AIP1, UBXN7
